Paper: PMC11743953
Gene lists read by software from the paper's tables and supplementary files (Rummagene). Names were converted to human gene symbols, whatever the organism studied; row order is not kept.

Column: Table3.xlsx-Sheet1-gene_name
Genes (174): ABCD4, ABL1, ACADVL, ACAP1, AIPL1, ALDH6A1, ALOX15, ANO1, ANO9, AP2A2, AREL1, ARRB2, ASCL2, ASGR1, ASGR2, ASS1, ATP1B2, B4GALNT4, BBOF1, BCL6B, BET1L, BRSK2, CAMTA2, CARS1, CCND1, CD151, CD68, CD81, CDHR5, CDKN1C, CEND1, CHD3, CHID1, CHRNB1, CHRNE, CIMAP1A, CRACR2B, CTDNEP1, CTSD, CTTN, DEAF1, DHCR7, DHX33, DLG4, DNAH2, DRD4, DUSP8, DVL2, EFNB3, EIF4A1, ELP5, ENO3, ENTPD5, EPS8L2, EXOSC2, FADD, FCF1, FGF11, FGF19, FGF3, FGF4, FIBCD1, FUBP3, FXR2, GABARAP, GATD1, GLTPD2, GP1BA, HMCN2, HRAS, IFITM10, IFITM3, IFITM5, INCA1, INS, IRF7, ISCA2, KCNQ1, KDM6B, KIAA0753, KIF1C, LIN52, LMNTD2, LRRC56, LSP1, LTBP2, LTO1, MC4R, MED11, MED31, MINK1, MIS12, MOB2, MPDU1, MRGPRG, NAA38, NADSYN1, NAP1L4, NCS1, NLRP6, NPC2, NUP88, OSBPL5, PELP1, PFN1, PGGHG, PHF23, PHLDA2, PHRF1, PIDD1, PIMREG, PITPNM3, PKP3, PLD2, PLSCR3, PNPLA2, PPFIA1, PRDM12, PRR33, PSMB6, PSMD13, PTDSS2, QRFP, RABEP1, RASSF7, RIC8A, RNASEK, RNF227, RNH1, RPAIN, RPLP2, SAT2, SCIMP, SHANK2, SIGIRR, SIRT3, SLC16A11, SLC16A13, SLC25A11, SLC25A22, SLC2A4, SLC67A1, SOX15, SPEM2, SPEM3, SYNDIG1L, SYT8, TALDO1, TH, TM4SF5, TMEM102, TMEM80, TMEM88, TNFSF12, TNFSF13, TNK1, TNNI2, TNNT3, TOLLIP, TP53, TRPM5, TSPAN4, TSSC4, TXNDC17, VMO1, VRTN, VSX2, WSCD1, YBX2, YLPM1, ZBTB4, ZMYND15, ZNF232, ZNF594

Column: Table4.xlsx-Sheet1-gene_name
Genes (70): ANO1, ANO9, AP2A2, ASCL2, B4GALNT4, BRSK2, C3orf49, CARS1, CCND1, CD151, CD81, CDHR5, CDKN1C, CEND1, CHID1, CRACR2B, CTSD, CTTN, DEAF1, DHCR7, DRD4, DUSP8, EPS8L2, FADD, FGF19, FGF3, FGF4, GATD1, HRAS, IFITM10, INS, IRF7, KCNQ1, LMNTD2, LRRC56, LSP1, LTO1, MOB2, MRGPRG, NADSYN1, NAP1L4, OSBPL5, PHLDA2, PHRF1, PIDD1, PKP3, PNPLA2, PPFIA1, PRR33, PSMD6, PTDSS2, RASSF7, RNH1, RPLP2, SHANK2, SIGIRR, SLC25A22, SLC67A1, SNTN, SYNPR, SYT8, TALDO1, TH, THOC7, TMEM80, TNNI2, TNNT3, TRPM5, TSPAN4, TSSC4
